Paper: PMC7310905
Source: Rummagene, which extracts columns of genes from supplementary tables. Genes are given as human symbols even where the study used another organism, and not in the table's order.

Column: medi-99-e20617-s007.docx-0-Regulator
Caption: Supplemental Digital Content
Genes (44): ADA2, ADAR, CCL19, CCL28, CD4, CHIT1, CRLF3, CRP, CXCL1, DUOX2, EDNRA, ELN, FGF11, GHR, GREM1, HDGF, HLA-A, IFNGR1, IL11RA, IL1A, INSL3, LMBR1L, LTBP1, NCR3, NOX1, NPPA, PDGFRB, PROK1, PSMD3, PTGER1, PTGS2, RASGRP1, RASGRP3, RELB, S100A14, S100B, SDC2, SEMA7A, SHC3, TGFBR1, THBS1, TINAGL1, TYK2, WNT5A
